Paper: PMC12134345
Source: Rummagene, which extracts columns of genes from supplementary tables. Genes are given as human symbols even where the study used another organism, and not in the table's order.

Column: 41598_2025_4431_MOESM1_ESM.pdf-0-Gene_name
Genes (6): IL17A KRT16 IL6 TNF IL1B KRT17
